Paper: PMC4758086
Gene lists read by software from the paper's tables and supplementary files (Rummagene). Names were converted to human gene symbols, whatever the organism studied; row order is not kept.

Column: 12864_2016_2449_MOESM5_ESM.xlsx-Table_S4-Unnamed_3
Genes (285): ACO1, ACOT6, ACSM5, ADAMTS12, AFTPH, AHNAK2, AKAP6, ALPI, AMOTL1, ANXA6, AOC1, ARG2, ARHGAP22, ARHGAP24, ARHGAP31, ARHGAP32, ARHGEF1, ARHGEF37, ART3, ATP5F1A, ATP6V0A1, ATXN7L1, AVPR1B, BCL6B, BCO1, BNC2, BRD2, BTBD7, BTNL9, CACNA1E, CACTIN, CAMK2A, CASC3, CASS4, CCDC170, CCDC25, CCNT1, CD101, CDCA2, CDH4, CDH6, CEP170, CEP192, CEP250, CHGB, CLCA4, CLIP1, CLMN, CMYA5, COL6A6, COMP, CPA3, CRYGA, DAG1, DCLK3, DENND11, DENND2B, DHRS12, DNAH3, DRC7, DSG2, DSG3, DSPP, DUOX1, DUSP10, DYSF, ECH1, ECPAS, EDNRA, EEF2, EIF6, EML4, EPAS1, EPHA10, EPHX1, EXPH5, FAM180A, FASTKD4, FOXP4, FUBP3, FUT1, FZD10, GALNT4, GASK1A, GCNT7, GGT7, GLCCI1, GPLD1, GPR61, GRAMD1A, GREB1, GRIA2, GRM5, GTF2I, GZF1, HAO1, HEG1, HEXIM1, HJURP, HMGCS2, HMGXB3, HP, HRC, ICAM1, IFIT3, IFNAR2, IL12RB2, ITGAM, JAKMIP1, JPH1, JUP, KATNIP, KCNH2, KIAA1549L, KIF13A, KIF3B, KRT16, KRTAP15-1, LAMA3, LCMT2, LCTL, LDLR, LDLRAD2, LIPN, LRRN2, LSR, LY9, LYAR, LYRM9, LYSET, MALL, MALT1, MAPRE2, MC5R, METTL25, MGA, MGST2, MITF, MTCL1, MTUS2, MYO15A, NAGPA, NCOA5, NDNF, NDUFAF2, NES, NF2, NFKBID, NLN, NLRP12, NLRP2, NLRP7, NOL10, NPC1L1, NPHP1, NR1D1, NRG2, NRP1, NTSR1, NUP42, NWD1, NYAP2, OBSCN, OLFML2B, OLR1, OSR2, PAPSS2, PASK, PATJ, PCLO, PDE1C, PDE4DIP, PDE6A, PDIA6, PDS5A, PDZK1, PGLYRP4, PHACTR2, PHC3, PHLPP2, PKP4, PLA1A, PLCB4, PLCXD2, PLEKHH2, POFUT1, PPCS, PRKDC, PRRC2B, PSEN2, PSMB11, PTGDR2, PTPRJ, PTPRS, PTPRZ1, RAD54L2, RBM4, RHOA, RIPK3, RNF43, RPS3A, RPS6, RPS6KA2, RUFY1, RYR1, SACK1C, SCN1B, SDK2, SEC24C, SEC31A, SEMA4D, SEMA4F, SEPHS2, SETD1A, SF3B3, SH2B2, SH3BP4, SIGLEC1, SIRT1, SLC22A16, SLC26A6, SLC35A4, SLC4A2, SLC9A2, SLCO2A1, SLFN12L, SMARCAL1, SMCR8, SMOC2, SPATA20, SPTB, SQOR, SRPK2, STRADA, SUPT6H, SYNJ1, SYNPO, TAF3, TAF6, TCF4, TDRD6, TECPR2, TEK, TET1, THRB, TLR9, TMEM120A, TMPRSS9, TMTC4, TNN, TOGARAM2, TRIL, TRMT9B, TRPV5, TTC13, TUBB4A, U2AF2, UGT2A1, UGT3A2, UNC80, URB2, VASH1, VPS13B, VWF, WWOX, XKR7, XYLT2, YEATS2, YES1, ZCCHC8, ZDBF2, ZDHHC16, ZFHX3, ZKSCAN1, ZNF473, ZNF507, ZNF516, ZNF574, ZNF646, ZNF76, ZNF831, ZNF875, ZNFX1, ZSCAN2, ZSWIM5

Column: 12864_2016_2449_MOESM4_ESM.xls-Table_S3-Unnamed_4
Genes (559): ABCA13, ABCC1, ABCC11, ABCC6, ACER1, ACO1, ACOT6, ACSL1, ACSM5, ACTRT2, ADAM28, ADAMTS12, ADAMTSL3, ADGRE3, ADGRG1, ADNP, AEBP1, AFG2A, AFTPH, AHNAK2, AKAP6, ALG9, ALPI, AMMECR1L, AMOTL1, ANK2, ANKHD1, ANKRD34C, ANXA6, AOC1, APOBR, ARF1, ARFGEF3, ARG2, ARHGAP1, ARHGAP22, ARHGAP24, ARHGAP30, ARHGAP31, ARHGAP32, ARHGEF1, ARHGEF25, ARHGEF37, ARHGEF4, ARID1A, ART3, ATP10B, ATP12A, ATP13A4, ATP5F1A, ATP6V0A1, ATP8B2, ATXN7L1, AVPR1B, B3GNT2, BCL6B, BCO1, BNC2, BRD2, BTBD18, BTBD7, BTNL9, C2CD3, C9, CACHD1, CACNA1E, CACTIN, CAMK2A, CAMTA1, CASC3, CASP2, CASS4, CCDC170, CCDC25, CCDC63, CCNA1, CCNT1, CCR6, CD101, CD22, CD300LD, CDCA2, CDH4, CDH6, CELSR3, CEP170, CEP192, CEP250, CERS4, CHGB, CLCA4, CLIP1, CLMN, CLN3, CMYA5, CNPY4, COL19A1, COL6A5, COL6A6, COMP, COPB2, CPA3, CRB1, CRYGA, CSF3R, CSMD1, CTSO, DAG1, DAPK1, DCAF7, DCHS1, DCLK3, DDX10, DDX23, DEF6, DENND2B, DHRS12, DNAAF1, DNAH10, DNAH3, DRC10, DRC11, DRC7, DSG1, DSG2, DSG3, DSPP, DUOX1, DUSP10, DYSF, ECE1, ECH1, ECPAS, ECT2L, EDNRA, EEF2, EFNA5, EGFR, EIF6, ELF1, ELF5, EML4, ENDOG, EPAS1, EPHA10, EPHX1, ERBB2, ERCC6, EXOSC2, EXPH5, EXT2, FAM180A, FAM53B, FANCF, FASTKD4, FAT4, FBN3, FBXO15, FCRL5, FERMT1, FIGNL1, FKBP9, FLVCR2, FOXP4, FREM2, FRRS1L, FSCN3, FTO, FUBP3, FUT1, FYB1, FYCO1, FZD10, G3BP1, GAD1, GALK2, GALNT4, GARRE1, GASK1A, GCNT7, GGT7, GLCCI1, GNPTG, GPLD1, GPR61, GPX2, GPX6, GRAMD1A, GREB1, GRIA2, GRID1, GRM5, GTF2I, GZF1, HAO1, HCAR1, HCAR2, HECTD4, HEG1, HERC3, HEXIM1, HJURP, HJV, HMGB2, HMGCS2, HMGXB3, HP, HRC, HSPA12A, HSPB8, ICAM1, ICAM3, IFIT1, IFIT3, IFNAR2, IFNLR1, IGSF10, IL12RB2, IL22RA1, IL24, IL4R, INF2, IQCN, IQGAP2, ITGAM, ITPRIP, JAKMIP1, JCAD, JPH1, JUP, KATNIP, KCNA7, KCNH1, KCNH2, KCNQ3, KCTD8, KIAA0319, KIAA1549L, KIF13A, KIF18B, KIF3B, KIF3C, KMT2E, KRT16, KRT4, KRT82, KRTAP15-1, KY, LAMA3, LCMT2, LCTL, LDLR, LDLRAD2, LGALS3, LINGO1, LIPN, LMF1, LRRC41, LRRC8C, LRRN2, LSR, LY9, LYAR, LYN, LYRM9, LYSET, LZTS1, MAGI1, MALL, MALT1, MAML2, MAN2B2, MANEA, MAP2K1, MAPRE2, MASP1, MC5R, MCM9, ME3, METTL25, MGA, MGST2, MGST3, MIA2, MINDY1, MITF, MROH2B, MRPL15, MRPL22, MS4A18, MTCL1, MTHFD1, MTUS1, MTUS2, MUTYH, MYBBP1A, MYBPC2, MYO10, MYO15A, MYO5A, MYPN, NAGPA, NAT10, NCAPG2, NCOA5, NDNF, NDUFAF2, NES, NEU3, NEURL4, NF2, NFKBID, NINL, NLN, NLRP12, NLRP2, NLRP7, NOA1, NOL10, NPC1L1, NPHP1, NR1D1, NR1I3, NRG2, NRP1, NTSR1, NUP42, NWD1, NYAP2, OAS3, OBSCN, OLFML2B, OLR1, OSR2, OTOG, OTUD4, PAAF1, PACSIN2, PAPSS2, PASK, PATJ, PCDHGA8, PCLO, PDE1C, PDE4DIP, PDE6A, PDIA6, PDS5A, PDZK1, PGAP4, PGLYRP4, PHACTR2, PHC3, PHLPP2, PIGZ, PKP4, PLA1A, PLA2G4D, PLCE1, PLCXD2, PLEKHG2, PLEKHH2, PML, PNPLA6, PODXL, POFUT1, POLR2B, PPCS, PPHLN1, PPIP5K1, PRAME, PRG4, PRKCQ, PRKDC, PRPF6, PRRC2B, PSAT1, PSEN2, PSMB11, PTCHD4, PTGDR2, PTPDC1, PTPN3, PTPRJ, PTPRS, PTPRZ1, PTX4, RAD54L, RAD54L2, RAN, RASAL2, RBM15B, RBM22, RBM27, RBM4, RFTN2, RHOA, RIPK1, RIPK3, RNASE12, RNF32, RNF43, RPS3A, RPS6, RPS6KA2, RUFY1, RYR1, RYR3, SACK1C, SCD, SCD5, SCN1B, SDK2, SEC24C, SEC31A, SEMA4D, SEMA4F, SEPHS2, SETD1A, SETD1B, SETD7, SF3B3, SFMBT2, SH2B2, SH2B3, SH2D4B, SH3BP4, SIAE, SIGLEC1, SIRT1, SLC10A2, SLC22A16, SLC24A1, SLC26A2, SLC26A6, SLC28A1, SLC28A2, SLC35A4, SLC36A1, SLC40A1, SLC4A2, SLC6A5, SLC7A7, SLC9A2, SLCO2A1, SLFN11, SLFN12L, SLTM, SLX4, SMARCAL1, SMARCE1, SMCR8, SMG1, SMG6, SMOC2, SPATA20, SPATA32, SPPL2B, SPPL2C, SPTB, SQOR, SRPK2, STRADA, STX11, STX18, SUPT6H, SVEP1, SVOP, SYMPK, SYNJ1, SYNPO, SYT3, TAF3, TAF6, TBCC, TCF4, TDRD6, TECPR2, TECTA, TEK, TET1, TEX2, TG, THRB, TIMM8B, TJP1, TLR3, TLR9, TMEM120A, TMEM132C, TMEM63A, TMPRSS9, TMTC4, TNN, TNS1, TOGARAM1, TOGARAM2, TP53BP1, TRAF3IP2, TRIL, TRMT9B, TRPM8, TRPV5, TST, TTC13, TUBA1C, TUBB4A, TUFM, TXNDC15, U2AF2, UBE2N, UGT1A3, UGT2A1, UGT3A2, ULK1, UNC13B, UNC80, URB2, VASH1, VCAN, VPS13B, VPS39, VWA3B, VWF, WDR6, WIZ, WSCD2, WWOX, XIRP1, XKR7, XYLT2, YARS1, YEATS2, YES1, YTHDF2, ZCCHC4, ZDBF2, ZDHHC16, ZFHX3, ZFP82, ZKSCAN1, ZMPSTE24, ZNF169, ZNF23, ZNF311, ZNF354B, ZNF385D, ZNF473, ZNF507, ZNF516, ZNF574, ZNF646, ZNF76, ZNF831, ZNF875, ZNFX1, ZSCAN2, ZSCAN25, ZSWIM5
